Paper: PMC7793397
Gene lists read by software from the paper's tables and supplementary files (Rummagene). Names were converted to human gene symbols, whatever the organism studied; row order is not kept.

Column: txd-7-e650.nxml--Gene
Caption: clopidogrel, warfarin, narcotics, simvastatin, and allopurinol. Trough voriconazole concentrations are lower in patients with CYP**2**  Gene-drug pairs with sufficient evidence for at least 1 prescribing action to be recommendedCYP3A5CYP3A4PORTPMTNUDT15HPRT1CYP2D6CYP2C19VKORC1CYP4F2SLCO1B1HLA-B*58:01
Genes (11): CYP2D6, POR, CYP2C19, TPMT, CYP3A5, CYP3A4, CYP4F2, SLCO1B1, HPRT1, NUDT15, VKORC1
